Paper: PMC12631310
Source: Rummagene, which extracts columns of genes from supplementary tables. Genes are given as human symbols even where the study used another organism, and not in the table's order.

Column: ao5c03215_si_001.pdf-0-Unnamed_0
Genes (6): ABCG2, CYP3A4, GAPDH, MUC2, SI, SLC2A2
